Source: Rummagene, which extracts columns of genes from supplementary tables. Genes are given as human symbols even where the study used another organism, and not in the table's order.

Genes (6): CAV1 CAV2 KRT19 LGALS1 LGALS7 UGDH
Column: CJP2-8-33.nxml--Marker
Caption: Protein Atlas and chose six markers (two upregulated in the lung cancer cell line H**2**)  Results of the marker candidates in the HPA and cohort 1CAV1CAV2LGALS1LGALS7CK19UGDH

Paper: PMC8682946
